Gene lists read by software from the paper's tables and supplementary files (Rummagene). Names were converted to human gene symbols, whatever the organism studied; row order is not kept.

Genes (2444): A2M AASDH ABCA1 ABCA13 ABCB11 ABCC1 ABCC2 ABCC4 ABCC6 ABCC8 ABCD3 ABCG1 ABCG2 ABHD12 ABL1 ABLIM1 ABO ABR ABTB2 ACACB ACAP2 ACBD5 ACER3 ACKR3 ACKR5 ACOT12 ACOX2 ACOX3 ACOXL ACP3 ACSBG1 ACSM5 ACSS1 ACSS3 ACTG2 ACTR1A ACTR3C ACTR5 ACYP2 ADA2 ADAM11 ADAM12 ADAM17 ADAM2 ADAM29 ADAM33 ADAMTS12 ADAMTS13 ADAMTS14 ADAMTS16 ADAMTS17 ADAMTS2 ADAMTS20 ADAMTS7 ADAMTS9 ADAMTSL1 ADARB2 ADCY2 ADCY5 ADCY9 ADD2 ADGRA2 ADGRA3 ADGRB3 ADGRD1 ADGRE1 ADGRF4 ADGRL2 ADGRL3 ADGRV1 ADIPOR2 ADPGK ADPRHL1 ADRA1B ADTRP AEBP1 AEBP2 AFAP1 AFDN AGAP1 AGAP3 AGO2 AGPAT3 AGR2 AHNAK AHNAK2 AHRR AIPL1 AIRIM AJAP1 AK3 AK4 AK7 AK8 AKAP10 AKAP13 AKAP19 AKAP6 AKAP7 AKNA AKR1C3 AKR1E2 ALAD ALDH1A2 ALDH1L1 ALDH5A1 ALDH7A1 ALG8 ALK ALKBH3 ALLC ALMS1 ALOX15B ALPK2 ALPK3 ALPL ALX4 AMDHD1 AMPD3 AMPH ANAPC1 ANGPT1 ANK1 ANK2 ANKH ANKMY1 ANKRD11 ANKRD2 ANKRD24 ANKRD27 ANKRD30B ANKRD33B ANKRD36 ANKRD55 ANKRD60 ANO2 ANO3 ANPEP ANXA11 ANXA4 ANXA5 AOAH AOC1 AP1M1 AP1S3 AP2A2 AP2B1 AP3B1 AP3D1 AP4S1 APBB2 APC2 APCDD1L APLP2 APOL4 APOL5 APP APPL1 APPL2 AQP8 ARFGAP3 ARHGAP10 ARHGAP22 ARHGAP23 ARHGAP24 ARHGAP30 ARHGAP33 ARHGAP42 ARHGAP44 ARHGEF38 ARHGEF4 ARID1B ARID4B ARID5B ARK2C ARL14EPL ARL17B ARMC9 ARNT2 ARSI ART3 ARV1 ASAH1 ASAP1 ASAP2 ASB1 ASB4 ASB7 ASCC3 ASGR2 ASIC2 ASXL1 ATG16L1 ATG4B ATG5 ATG7 ATP10A ATP11A ATP2A3 ATP2B4 ATP2C1 ATP2C2 ATP5IF1 ATP5MC2 ATP6V0A2 ATP6V0D2 ATP6V1E1 ATP7B ATP8A2 ATP8B1 ATP9B ATRNL1 ATXN3 ATXN7L1 AUH AUNIP AURKC AUTS2 AVEN AVL9 AXDND1 AXIN1 B4GALNT2 B4GALT1 BABAM2 BACH1 BAIAP2L1 BANF2 BANK1 BARD1 BARX2 BASP1 BAZ1A BAZ2B BBOF1 BBS12 BBS9 BCAR3 BCAS1 BCAT1 BCL2 BCL2L14 BEST3 BFSP1 BICD1 BICRAL BLM BLTP3A BMAL2 BMF BMP6 BMP7 BMPER BMPR1A BMPR1B BNC2 BNIP3 BNIP3L BNIP5 BOLA3 BOP1 BPGM BPTF BRCA1 BRD3 BRD7 BRF1 BRI3BP BRINP1 BRIP1 BRSK2 BTBD9 BTN3A2 BTNL8 BTRC BUD13 C10orf90 C12orf75 C16orf78 C16orf95 C16orf96 C1QTNF9B C1orf141 C1orf198 C2CD2 C3 C4orf33 C5orf52 C9 CA12 CABLES2 CABP5 CACHD1 CACNA1A CACNA1C CACNA2D1 CACNA2D3 CACNA2D4 CACNB4 CACNG2 CACNG4 CACNG7 CADPS CALCB CALD1 CALN1 CAMK1D CAMK2A CAMK2D CAMK4 CAMKMT CAMTA1 CAND2 CAP2 CAPN11 CAPN12 CAPN13 CAPN8 CARD11 CARD8 CARMIL3 CARS2 CASR CATSPERB CATSPERE CBFA2T3 CCBE1 CCDC125 CCDC144A CCDC148 CCDC149 CCDC15 CCDC150 CCDC158 CCDC170 CCDC171 CCDC178 CCDC18 CCDC192 CCDC3 CCDC40 CCDC57 CCDC62 CCDC74B CCDC85C CCDC88A CCDC91 CCHCR1 CCKBR CCND2 CCNF CCNG2 CCNJL CCNP CCNY CCSER1 CCT3 CCT5 CCZ1B CD109 CD160 CD177 CD200R1 CD22 CD4 CD70 CD81 CDA CDC42 CDC42BPA CDC42BPB CDC42EP1 CDCA4 CDH1 CDH12 CDH13 CDH18 CDH2 CDH23 CDH3 CDH4 CDHR2 CDHR3 CDK11B CDK13 CDK18 CDK19 CDKAL1 CECR2 CELA2B CELF2 CELF4 CELSR1 CENPU CEP104 CEP112 CEP170B CEP41 CERK CERS3 CFAP263 CFAP299 CFAP61 CFAP74 CFAP77 CFAP97 CHCHD3 CHD5 CHD6 CHD7 CHD9 CHFR CHI3L1 CHIT1 CHLSN CHP1 CHRM3 CHRNA2 CHRNA7 CHRNA9 CHST11 CHST8 CHTF18 CIB1 CIITA CILP CIMIP4 CIT CLCA1 CLEC16A CLIC6 CLMB CLMN CLOCK CLPP CLPTM1 CLTA CLVS1 CLYBL CMIP CMPK1 CMTM4 CNDP2 CNGA3 CNGB1 CNN2 CNOT2 CNOT6 CNR2 CNTN1 CNTN4 CNTN5 CNTN6 CNTNAP2 CNTNAP4 CNTNAP5 COBL COG1 COG3 COL13A1 COL14A1 COL17A1 COL19A1 COL21A1 COL23A1 COL24A1 COL25A1 COL26A1 COL27A1 COL4A1 COL4A2 COL4A3 COL4A4 COL5A1 COL5A2 COL6A1 COL6A2 COL6A6 COL9A1 COLEC11 COLEC12 COMMD10 CORO2B COTL1 CPA2 CPA4 CPAMD8 CPLX1 CPLX2 CPN2 CPNE2 CPPED1 CPT1A CR1 CRACD CRACR2A CRADD CRB2 CREB3L2 CREB5 CREBRF CREG2 CRISPLD2 CRK CRMP1 CROCC CROCC2 CRTAC1 CRTC3 CRYBA4 CRYBG2 CRYGB CRYL1 CS CSE1L CSF2RB CSMD1 CSMD3 CSNK1G2 CSRP1 CSTF3 CTDP1 CTH CTNNA1 CTNNA2 CTNNA3 CTNND2 CTSH CUBN CUX1 CYFIP1 CYFIP2 CYP27C1 CYP2B6 CYP2E1 CYP4F11 CYP4F12 CYP4F3 CYP4V2 CYRIA D2HGDH DAAM2 DAB1 DAB2IP DAPK1 DAPK2 DAPL1 DAZL DBF4B DBH DBX2 DCAF4 DCDC2C DCHS2 DCLK1 DCTD DCXR DDX10 DDX41 DDX55 DDX60 DEFB118 DEFB123 DENND10 DENND11 DENND2B DENND4C DENND5B DEPTOR DERA DGCR2 DGKB DGKQ DGKZ DHCR24 DHFR DHRS11 DHRS3 DHX37 DIP2A DIP2B DIP2C DIS3L DIS3L2 DLC1 DLEU7 DLG1 DLG2 DLGAP1 DLGAP2 DMAC2L DMRT1 DNAAF1 DNAAF5 DNAH1 DNAH10 DNAH14 DNAH17 DNAH2 DNAH5 DNAH6 DNAH8 DNAH9 DNAJB6 DNAJC5 DNAJC6 DNER DNHD1 DNM3 DOCK1 DOCK10 DOCK2 DOCK4 DOCK5 DOCK8 DOCK9 DOK7 DOP1B DPP10 DPP6 DPY19L1 DPY19L2 DPY30 DPYSL3 DRC8 DRG2 DRGX DSCAM DSCAML1 DSE DTNA DTX2 DTYMK DUSP22 DUT DYDC2 DYNC1I1 DYNC1LI2 DYNC2H1 DYNC2I1 DYNLT1 DYRK3 DYSF DZANK1 E2F3 EBPL EDARADD EDIL3 EEF1AKMT1 EEF2 EEFSEC EEPD1 EFCAB6 EFCAB8 EFNA5 EGFLAM EGFR EGLN1 EGLN3 EHD3 EHD4 EHMT1 EIF2B3 EIF3D EIF3E EIPR1 ELAPOR1 ELAPOR2 ELAVL1 ELMO1 ELMOD1 ELOC ELOVL7 EML1 EML2 EML5 ENAH ENOSF1 ENPP6 ENPP7 ENTPD5 ENTREP2 EPB41 EPB41L4A EPC1 EPHA6 EPHA7 EPHB1 EPHX1 EPHX2 EPM2A EPSTI1 ERBB4 ERC1 ERC2 ERGIC1 ERICH1 ERO1B ESRRB ESYT2 ETV1 ETV6 EVI5 EXD1 EXD3 EXOC4 EXOC6B EXOC7 EXTL3 EYA1 EYA2 EYA4 EYS EZH2 F11 F5 FABP6 FADS2 FAM107B FAM114A1 FAM131C FAM135B FAM13B FAM169A FAM174B FAM178B FAM184A FAM184B FAM241A FAM53A FAM78B FAM89A FANCA FANCD2 FANK1 FAR2 FARP1 FARS2 FAT3 FBLN1 FBLN2 FBLN5 FBLN7 FBN3 FBRSL1 FBXL17 FBXL18 FBXL2 FBXL4 FBXL5 FBXL7 FBXO16 FBXO27 FCAR FCER2 FCHO2 FECH FER FEZ2 FGD4 FGD6 FGF12 FGF14 FGF18 FGF6 FGL1 FHAD1 FHIT FHOD3 FIG4 FLNB FLNC FLT1 FLT3 FMN1 FMN2 FMNL2 FNBP4 FNDC1 FOXK2 FOXN3 FOXP1 FOXP4 FRAS1 FREM1 FRMD4A FRMD4B FRMD6 FRRS1 FRRS1L FRY FSTL4 FSTL5 FTO FUBP3 FZD3 FZR1 G3BP2 GAA GAB2 GABBR2 GABPB1 GABRB2 GABRB3 GABRG3 GABRR1 GAD2 GAK GALC GALNT10 GALNT13 GALNT14 GALNT17 GALNT18 GALNT2 GALNT8 GALNTL6 GAREM1 GAREM2 GARRE1 GAS7 GATB GBP3 GCH1 GDA GEMIN4 GFPT2 GFRA2 GFRAL GIGYF1 GIGYF2 GJA3 GKAP1 GLB1 GLG1 GLI2 GLI3 GLIPR2 GLIS3 GLRA3 GLRB GLT1D1 GLYATL3 GLYR1 GM2A GMCL1 GMDS GMEB2 GNA14 GNAL GNAO1 GNG2 GNG4 GNG7 GOLGA3 GOLGA5 GOLIM4 GOLPH3L GORASP2 GPA33 GPC1 GPC5 GPC6 GPLD1 GPR135 GPR137B GPR153 GPR20 GPR55 GPR78 GPSM1 GRAMD1B GRAMD1C GRAMD4 GRB2 GREM2 GRIA2 GRID1 GRIK1 GRIK2 GRIK3 GRIK4 GRIN1 GRIN2A GRIN2B GRIP1 GRM7 GRM8 GSDMA GSE1 GSG1L2 GSTO2 GTF2H5 GTF3C1 GTF3C2 GTF3C6 GTSE1 GUCA1A GYG1 H2AZ2 H6PD HAAO HAGH HAP1 HAPLN1 HAPLN3 HCN2 HDAC4 HDAC7 HDAC9 HDDC2 HEATR6 HECW1 HECW2 HELLS HELZ2 HHIPL2 HIBADH HIBCH HINFP HIP1 HIPK2 HIVEP3 HK1 HK2 HLA-A HLA-B HLA-C HLA-DPA1 HLA-DPB1 HLA-G HLCS HMCN2 HMGCLL1 HMGXB3 HNF1A HNF4G HNRNPH1 HOMER2 HOOK2 HPCAL1 HPCAL4 HPS1 HPS3 HPSE2 HRH1 HS1BP3 HS3ST4 HSD17B4 HSPA12A HTR4 HTRA3 HUNK HUS1 IAH1 IDH2 IDO2 IFI16 IFI27L1 IFNAR1 IFNLR1 IFT140 IFT43 IFT54 IFT88 IGF1R IGF2R IGFBP7 IGFBPL1 IGFN1 IGSF21 IL17B IL17RE IL18R1 IL1RAP IL2RA IL34 IL4R ILF3 ILK IMPA2 INPP4B INPP5A INPP5D INSR INTS10 INVS IP6K1 IPMK IPO8 IQCE IQCH IRAG2 ISX ITGA11 ITGA2 ITGB2 ITIH5 ITPK1 ITPR2 ITPR3 ITPRID1 IVD JAK1 JAK3 JAKMIP1 JAKMIP3 JAZF1 JCAD JMY JPH3 JRK JUP KALRN KANK1 KANK4 KANSL1 KAT2B KATNA1 KAZN KBTBD11 KBTBD2 KCNA2 KCNC1 KCNC4 KCND3 KCNE1 KCNG2 KCNH7 KCNIP4 KCNJ12 KCNJ15 KCNJ6 KCNK10 KCNK13 KCNK15 KCNK18 KCNK5 KCNMA1 KCNN3 KCNQ1 KCNQ3 KCNS3 KCNT1 KCTD1 KDM2B KDM4B KDM4C KDM7A KDSR KIAA0319 KIAA1217 KIAA1671 KIF13A KIF15 KIF17 KIF18B KIF24 KIF25 KIF26A KIF26B KIF2A KIF6 KIR2DS4 KIRREL3 KITLG KLF11 KLF12 KLHDC7B KLHL1 KLHL2 KLHL29 KLHL6 KLK14 KLKB1 KLRG2 KNDC1 KREMEN1 KRT40 KRT71 KRT83 KRT84 KRTAP5-11 KSR2 KYAT3 L2HGDH LAIR1 LAMA2 LAMA3 LAMA5 LAMB4 LAMC3 LANCL2 LAPTM4B LARGE1 LARP1B LARS1 LASP1 LCLAT1 LCORL LCT LDAH LDHA LDHC LDLRAD3 LDLRAD4 LEPR LGALS4 LGALS8 LHFPL2 LHFPL3 LHFPL6 LHPP LHX3 LHX4 LIG1 LIMA1 LIMCH1 LIMS1 LIN28A LINGO2 LIPC LLGL2 LMBR1 LMF1 LMO7 LMOD1 LMX1A LMX1B LNPEP LONRF2 LOXHD1 LOXL2 LOXL4 LPAR3 LPCAT1 LPIN1 LRBA LRFN5 LRIT3 LRP1B LRRC15 LRRC20 LRRC25 LRRC27 LRRC28 LRRC38 LRRC4C LRRC69 LRRC8B LRRFIP1 LRRK1 LRRTM4 LRWD1 LSAMP LSG1 LSM8 LTBP1 LTBR LUZP2 LYPD1 LYPD6B LYRM4 MAB21L4 MACF1 MACROD2 MACROH2A2 MAD1L1 MAEA MAFA MAGI1 MAGI2 MALRD1 MAML2 MAML3 MAN1C1 MAN2A1 MANEA MAP2K2 MAP2K3 MAP2K5 MAP2K6 MAP3K19 MAP3K4 MAP3K5 MAP4 MAP4K1 MAP4K4 MAPK10 MAPK12 MAPK6 MAPT MARK4 MAST4 MATK MATN1 MATN2 MAU2 MB MBD3 MBP MCC MCCD1 MCF2L2 MCHR2 MCM10 MCM3AP MCM9 MCUB MDGA2 MDH1B MDM4 ME1 MECOM MED1 MEI1 MEIG1 MET METTL16 MFHAS1 MFSD6L MGA MGAT1 MGAT5B MGMT MICAL1 MICAL2 MICAL3 MICU1 MILR1 MINPP1 MIPOL1 MKKS MKLN1 MKX MLLT1 MLXIP MLYCD MMAB MMACHC MMD2 MMP17 MND1 MOB3B MON1B MORC1 MORF4L1 MORN5 MOXD1 MPG MPHOSPH6 MPP7 MPPED1 MREG MRM3 MRNIP MROH2B MROH5 MROH8 MRPL19 MS4A2 MS4A4A MS4A4E MSANTD1 MSH2 MSH3 MSH6 MSLN MSR1 MSRA MTCL1 MTHFD1L MTMR12 MTMR3 MTMR7 MTNAP1 MTPAP MTSS1 MTUS1 MTUS2 MUC12 MUC21 MUC4 MUC5AC MVB12B MXRA7 MYBL2 MYBPC2 MYCBPAP MYH10 MYH13 MYH14 MYH15 MYH9 MYL5 MYO10 MYO15A MYO15B MYO16 MYO18B MYO1B MYO1E MYO3A MYO5B MYO6 MYO7B MYO9B MYOM2 MYOM3 MYPN MYRIP MYT1 MYT1L N4BP2 NAAA NAALADL2 NACC2 NAE1 NALCN NALF1 NANOG NANOS2 NAPEPLD NARS2 NAT1 NATD1 NAV2 NAV3 NBAS NCAM2 NCAPD2 NCAPD3 NCEH1 NCOA1 NCOA3 NCOR2 NCR2 NDNF NDST4 NDUFA10 NDUFA12 NDUFA6 NDUFAF6 NDUFS1 NDUFS4 NEDD4 NEDD4L NEDD9 NEK6 NEK7 NELL1 NETO1 NEURL1 NFAM1 NFASC NFATC2 NFKBIL1 NFXL1 NGEF NIBAN2 NID2 NIM1K NINJ2 NINL NIPA1 NIPAL3 NKAIN2 NKAIN3 NKD2 NLGN1 NLN NLRP1 NLRP3 NLRP4 NLRP9 NMNAT2 NMT2 NOL10 NOM1 NOS1 NOS1AP NOS2 NOTCH1 NOVA2 NOX4 NPAS2 NPAS3 NPLOC4 NPNT NPRL3 NQO2 NR1H2 NR1I2 NR2C2 NR5A1 NR5A2 NRG1 NRG3 NRXN1 NRXN3 NSD1 NSG2 NSMCE4A NT5C3A NT5DC3 NTAQ1 NTM NTN1 NTN4 NTRK3 NUBPL NUCB2 NUDT1 NUP153 NUP205 NUP50 NUP54 NUP88 NUP98 NVL NWD1 NWD2 NXN OBSCN OCA2 OCIAD2 ODAD2 OGDH OLFM1 OLFM3 OLFML2A OLFML2B OPCML OR2B11 OR2T7 OR4K13 OR5V1 OR7A17 OSBP2 OSBPL2 OSBPL5 OSBPL7 OSBPL8 OSTM1 OTOS OTUD7A OXSR1 P2RX7 P2RY6 P3H2 PACRG PACRGL PACSIN1 PACSIN2 PADI2 PADI6 PAK2 PAK5 PALLD PANX2 PAPPA PAQR5 PARD3 PARD3B PARG PARN PARP14 PARP15 PARVB PARVG PASK PATJ PAX5 PAX7 PAXIP1 PBX1 PCBP3 PCCA PCDH15 PCDH9 PCLO PCMT1 PCMTD1 PCNX2 PCP4 PCSK2 PCSK4 PCSK5 PCSK6 PDE10A PDE1A PDE1C PDE2A PDE4D PDE5A PDE6A PDE6C PDE7B PDE9A PDIA4 PDIA5 PDIA6 PDP1 PDS5A PDS5B PDXK PDZD2 PDZRN3 PECAM1 PEMT PEPD PERP PEX14 PEX5 PEX5L PFAS PFDN1 PFKP PGAP2 PGAP6 PGBD5 PGCKA1 PGLYRP3 PGM1 PGM2L1 PGS1 PHACTR1 PHACTR3 PHC2 PHF14 PHF20 PHGDH PHLDB3 PI4KA PIAS4 PIBF1 PIEZO1 PIEZO2 PIGH PIGL PIGQ PIK3AP1 PIK3C2A PIK3CB PIP4K2A PIP4K2B PITPNC1 PIWIL2 PKD1L2 PKIB PKNOX1 PKNOX2 PKP1 PKP2 PKP3 PLA2G4C PLA2G4D PLA2G4E PLA2G6 PLCB1 PLCB4 PLCD1 PLCG2 PLCH1 PLCL2 PLEKHA4 PLEKHA5 PLEKHA6 PLEKHA8 PLEKHF1 PLEKHG1 PLEKHG2 PLEKHG4B PLEKHG6 PLEKHM2 PLEKHM3 PLGRKT PLIN4 PLK5 PLPPR1 PLXDC2 PLXNA4 PM20D1 PMS1 PMS2 PNKD PNLIPRP1 PNLIPRP2 PNMA8A PNPLA6 PODXL POLE POLN POLR2M POM121L2 POMT1 POR POT1 POU5F1 POU6F2 PP2D1 PPA1 PPARGC1B PPFIA3 PPFIBP2 PPHLN1 PPIL4 PPL PPM1G PPM1H PPP1R13B PPP2R2C PPP2R2D PPP2R3A PPP2R5C PPP2R5E PPP3CA PPP4R2 PPP5C PPP6R2 PRDM11 PRDM15 PRDM16 PRDM5 PRDM6 PRDM7 PREX1 PRICKLE1 PRIM2 PRKAA2 PRKAG2 PRKAR1B PRKCA PRKCE PRKCH PRKCZ PRKD2 PRKG1 PRKN PRMT2 PRMT7 PRMT8 PROSER3 PRPF31 PRPH2 PRPSAP1 PRPSAP2 PRRX2 PRSS2 PRSS23 PRSS3 PRSS54 PRSS57 PRTG PSCA PSD3 PSEN2 PSMG4 PSTPIP2 PTBP1 PTBP3 PTCHD3 PTGER3 PTGR1 PTH2R PTK2 PTPA PTPN1 PTPN13 PTPN3 PTPN7 PTPRA PTPRD PTPRF PTPRJ PTPRM PTPRN2 PTPRQ PTPRR PTPRT PUM2 PUM3 PWWP2A PXDN PXDNL PXT1 PYM1 PYROXD2 PYY QDPR QTGAL RAB10 RAB11FIP4 RAB19 RAB1A RAB20 RAB31 RAB3C RAB6A RAB6B RABGAP1L RAC2 RAD18 RAD23B RAD51B RADIL RAI14 RALY RAMP3 RANBP17 RANBP2 RAP1GAP2 RAPGEF1 RARB RARS2 RASA3 RASGEF1A RASGEF1B RASGEF1C RASGRF1 RASGRF2 RASGRP3 RASSF2 RASSF3 RBAK-RBAKDN RBBP8NL RBFOX1 RBFOX3 RBM19 RBM20 RBM47 RBM6 RBMS1 RBMS2 RBSN RCAN1 RCOR1 RCVRN RDH8 RELN RER1 RETREG1 RFWD3 RFX2 RFX6 RFXAP RGL1 RGMA RGPD2 RGPD8 RGS10 RGS12 RGS17 RGS6 RGS7 RHBDF2 RHBDL2 RHOD RHOH RHPN2 RIBC2 RIF1 RIMBP2 RIMKLA RIMS2 RIMS4 RIN3 RIPK1 RIPK4 RIPOR2 RIPOR3 RIPPLY3 RLBP1 RMDN3 RMI1 RMND1 RNF115 RNF144A RNF149 RNF150 RNF152 RNF212 RNF220 RNPEP ROBO1 ROBO2 ROR1 ROR2 RORA RPGRIP1 RPGRIP1L RPH3AL RPN2 RPRD2 RPS27L RPS6KA1 RPS6KA2 RPS6KB1 RPS9 RPSA RPTOR RRBP1 RSPH14 RSPH6A RSRC1 RSRC2 RTKN2 RTN4R RTN4RL1 RUFY4 RUNX1 RXRA RYR1 RYR2 RYR3 SAAL1 SACM1L SAMD3 SAMD5 SAMSN1 SBF2 SCAF4 SCARA3 SCARA5 SCARB1 SCD5 SCFD1 SCNN1D SCP2 SCUBE1 SDCBP2 SDCCAG8 SDHA SDK1 SDK2 SEC22A SEC24D SEC61A1 SEC61A2 SEL1L2 SEM1 SEMA4B SEMA4D SEMA5A SEMA6A SEMA6D SENP6 SENP7 SERPINB11 SERPINB2 SERPINB6 SERPINI1 SESN1 SETBP1 SETD5 SEZ6L SFMBT2 SFXN5 SGCD SGCG SGCZ SGIP1 SGMS1 SGPP2 SGSH SGSM1 SGSM2 SGTA SH3BGR SH3BP2 SH3RF3 SHANK1 SHANK2 SHANK3 SHISA6 SHISAL1 SHROOM3 SHTN1 SIAH3 SIGIRR SIK2 SIPA1L1 SIPA1L3 SIRT3 SIVA1 SKAP1 SLC12A6 SLC12A7 SLC12A8 SLC12A9 SLC13A5 SLC15A5 SLC16A12 SLC16A7 SLC17A3 SLC17A5 SLC18B1 SLC19A1 SLC1A2 SLC1A6 SLC1A7 SLC22A2 SLC24A2 SLC24A4 SLC25A13 SLC25A16 SLC25A23 SLC25A24 SLC25A25 SLC25A32 SLC25A37 SLC25A48 SLC27A1 SLC27A2 SLC27A5 SLC27A6 SLC29A3 SLC2A1 SLC2A13 SLC2A14 SLC2A9 SLC30A10 SLC30A9 SLC34A1 SLC35B4 SLC35E2B SLC35F1 SLC35F2 SLC35F3 SLC37A1 SLC37A3 SLC38A8 SLC38A9 SLC39A10 SLC39A11 SLC39A12 SLC41A3 SLC44A2 SLC44A5 SLC45A4 SLC47A1 SLC47A2 SLC4A7 SLC66A1 SLC6A11 SLC6A18 SLC6A6 SLC6A9 SLC8A1 SLC9A2 SLC9A3 SLC9A8 SLC9A9 SLC9C1 SLC9D1 SLCO2A1 SLCO3A1 SLIT1 SLIT3 SLX9 SMAD6 SMARCD2 SMC2 SMCO2 SMIM12 SMIM8 SMOC2 SMOX SMPDL3B SMYD3 SMYD4 SNF8 SNRPA1 SNRPN SNTG1 SNTG2 SNUPN SNX11 SNX24 SNX25 SNX29 SNX8 SNX9 SOAT1 SOCS6 SORBS2 SORCS1 SORCS2 SORCS3 SORL1 SOS2 SOX5 SPACA7 SPAG16 SPATA1 SPATA6L SPATC1L SPATS2 SPC24 SPECC1 SPG21 SPG7 SPHKAP SPI1 SPICE1 SPINK5 SPIRE2 SPMAP1 SPMIP2 SPMIP4 SPNS2 SPOCD1 SPOCK1 SPOCK3 SPSB1 SPTB SPTLC1 SPTLC3 SPTY2D1 SQLE SRC SRGAP1 SRGAP3 SRRM4 SRSF12 SSBP2 SSBP3 SSNA1 SSUH2 ST3GAL1 ST6GAL1 ST6GALNAC2 ST6GALNAC3 ST8SIA1 ST8SIA2 ST8SIA5 STAB2 STAC STAT3 STIL STK10 STK24 STK31 STK32A STK32B STK32C STK39 STK40 STMND1 STPG2 STX8 STXBP1 STXBP5L STXBP6 STYX SUGCT SUGP2 SULF2 SULT1A1 SULT1B1 SULT2B1 SUMF1 SUSD3 SVEP1 SVIL SVOP SWAP70 SYDE2 SYN3 SYNDIG1 SYNE1 SYNJ2 SYNM SYT1 SYT10 SYT2 SYTL2 TAB2 TACC3 TADA2A TAF1B TAF3 TAF4 TAFA5 TANC1 TAOK2 TARBP1 TBC1D14 TBC1D16 TBC1D22A TBC1D22B TBC1D4 TBC1D7 TBC1D8 TBC1D9 TBCD TCERG1L TCF7L1 TCOF1 TCTN2 TDG TDRD10 TEAD1 TEAD4 TECPR2 TECTA TEK TEKT5 TENM2 TENM3 TENM4 TENT4A TENT5A TERF2IP TET1 TF TFAP4 TFB2M TGFBR3 TGM7 THAP4 THBD THEMIS2 THSD4 THSD7B TIAM2 TIGAR TIMELESS TIMMDC1 TIPIN TJP3 TKT TLE3 TLK1 TLK2 TLN2 TM2D1 TM4SF4 TM4SF5 TM9SF2 TM9SF3 TMC2 TMC4 TMCC3 TMCO1 TMED3 TMEM114 TMEM123 TMEM131L TMEM132B TMEM132C TMEM132D TMEM132E TMEM143 TMEM156 TMEM163 TMEM170B TMEM179 TMEM181 TMEM192 TMEM255B TMEM268 TMEM44 TMEM51 TMEM63A TMEM71 TMPRSS15 TMPRSS4 TMPRSS6 TMPRSS7 TMTC1 TMTC2 TMTC4 TNFAIP8 TNFRSF11A TNFRSF8 TNFSF10 TNFSF9 TNNT1 TNNT3 TNRC18 TNRC6B TNS1 TNS3 TOGARAM2 TOP1MT TOPBP1 TOR3A TOX TOX4 TP63 TPK1 TPO TPP2 TPPP TPST2 TPT1 TPTE2 TRABD2B TRAF1 TRAF2 TRAF3 TRAK1 TRAPPC12 TRAPPC8 TRAPPC9 TRARG1 TRHDE TRHR TRIB3 TRIM2 TRIM56 TRIM58 TRIM65 TRIM69 TRIO TRPM3 TRPM4 TRPM5 TRPM6 TRPV2 TSC1 TSNARE1 TSPAN8 TSPAN9 TSPEAR TSPO TST TTBK1 TTC23 TTC3 TTC39B TTC6 TTC7B TTI2 TTL TTLL11 TTLL4 TTLL6 TTLL8 TTYH3 TUBGCP5 TULP3 TULP4 TUNAR TUSC3 TXNL4A TYR TYW1 TYW1B UAP1 UBA3 UBAC2 UBAP2 UBASH3B UBE2E2 UBE2G1 UBE2H UBE2I UBE2R2 UBE2U UBE3C UBP1 UBQLN1 UBR3 UBR4 UBXN8 UGGT1 UGGT2 UGP2 UGT2B7 UHRF1 UIMC1 ULK4 UMODL1 UNC13C UNC13D UNC5B UQCRH UROC1 UROS USH2A USO1 USP10 USP18 USP2 USP20 USP36 USP37 USP43 USP6 UST UTS2 UVRAG VAC14 VARS1 VAT1L VAV1 VAV2 VAX2 VIPR2 VIT VOPP1 VPS13B VPS13C VPS35L VPS53 VPS8 VSX2 VTI1A VWA3B VWDE WARS1 WASHC1 WASHC2A WDFY2 WDPCP WDR12 WDR18 WDR25 WDR27 WDR41 WDR43 WDR47 WDR49 WDR72 WDR88 WDR97 WDSUB1 WFDC10B WFDC8 WFDC9 WHRN WNK1 WNT7B WNT9A WSCD1 WWC1 WWOX WWP1 WWP2 WWTR1 XIRP2 XKR4 XKR6 XKR9 XPO6 XPR1 XRCC1 XRRA1 XXYLT1 XYLT1 YAP1 YBEY YEATS2 YIPF4 YJU2 YLPM1 ZAN ZBBX ZBTB16 ZBTB2 ZBTB46 ZBTB7C ZC3H18 ZC3HAV1 ZCCHC10 ZDHHC11 ZDHHC11B ZDHHC14 ZDHHC19 ZDHHC20 ZDHHC7 ZFAND3 ZFAT ZFHX3 ZFP2 ZFP30 ZFP57 ZFP64 ZFP82 ZFP90 ZFPM1 ZFPM2 ZFR ZFYVE19 ZFYVE26 ZMAT4 ZMAT5 ZMIZ1 ZNF124 ZNF160 ZNF180 ZNF19 ZNF236 ZNF239 ZNF317 ZNF331 ZNF354A ZNF354B ZNF382 ZNF385B ZNF385D ZNF423 ZNF438 ZNF44 ZNF468 ZNF470 ZNF492 ZNF516 ZNF534 ZNF536 ZNF540 ZNF554 ZNF556 ZNF568 ZNF578 ZNF608 ZNF610 ZNF618 ZNF626 ZNF627 ZNF665 ZNF681 ZNF682 ZNF683 ZNF696 ZNF714 ZNF717 ZNF730 ZNF765 ZNF773 ZNF777 ZNF83 ZNF91 ZNF98 ZNG1A ZNRF3 ZSCAN5A ZSCAN5B ZSWIM3 ZSWIM4 ZYG11A ZZEF1
Column: 13059_2019_1708_MOESM1_ESM.xls-S3-gene_body_overlapping_genes
Caption: We performed deep WGBS on all 30 samples, generating ~ **1**  Supplementary Tables S1, S3-S19. (XLS 26942 kb)

Genes (421): ABCC8 ACAP3 ACBD5 ACKR3 ACKR5 ADAMTS2 ADAP1 ADARB2 ADGRA2 ADGRD1 ADPRHL1 AEBP1 AGAP1 AHRR AIRIM AKAP10 AKAP7 ALDH7A1 ALG8 ALKBH3 ALKBH4 ANAPC2 AP3B2 AP3D1 ARHGAP33 ARHGEF10 ARHGEF18 ARL14EP ARMH4 ARRB2 ARRDC5 ASAP2 ASGR2 ASRGL1 ATG4B ATG5 ATP5IF1 AURKC BCO2 BPHL C9orf50 CACNA1C CALCB CARD11 CARS2 CASR CBFA2T3 CCDC144A CCDC3 CCDC74B CCHCR1 CCNJL CCNP CD177 CD300LF CD81 CDA CDCA8 CDH23 CDH3 CDK13 CDK18 CELA2B CELF2 CERS3 CFAP206 CGB1 CHORDC1 CHRNA2 CIITA CLEC3A CLPP CNDP2 COG1 COL23A1 COL4A2 COTL1 COX19 CPNE1 CROCC CSF1R CSMD1 CTRC CYP27A1 CYP2A7 CYP2E1 CYP4F11 CYP4V2 CYREN D2HGDH DAPL1 DDX39B DHRS3 DIP2C DLGAP2 DNAAF5 DNAAF8 DNAH17 DNAJC17 DNHD1 DRC2 DUSP22 DYNC2I1 EFCAB13 EHMT1 EIF3B ELAC2 ELOA2 ENPP6 ENPP7 EPS8L3 ERICH1 ERV3-1 FBLN2 FBLN7 FEZ2 FKBP11 FOXP4 GAA GABRB3 GAS7 GCH1 GDF15 GDPGP1 GFPT2 GIGYF1 GJA3 GLI4 GORASP2 GPC6 GPN3 GPR78 GRID1 GRIN1 GSTM3 GSTM5 GSTO2 H2BC9 H6PD HAUS6 HBE1 HBG2 HCN2 HINFP HLA-A HLA-B HLA-C HLA-DPA1 HLA-DPB1 HLA-G HNRNPH1 HOOK2 HSD17B14 HTRA3 ICE2 IFNLR1 INPP5A ITPR3 JAK3 JAZF1 JPH3 JRK KATNAL2 KCNJ11 KCNK15 KIAA0319 KIF24 KNDC1 KNTC1 KYAT3 LAIR1 LAMA2 LANCL2 LCLAT1 LDHC LEO1 LHX3 LHX8 LILRA6 LMO7 LRRC25 LRRC27 LRWD1 MAB21L4 MAD1L1 MAF1 MAFA MAPK10 MAPK6 MCCD1 MEIG1 MESP1 MLLT1 MMD2 MMP17 MORF4L1 MPL MRI1 MRNIP MSLN MTHFD1L MTPN MTUS2 MUC21 MUC4 MYADM MYBPC2 MYL5 MYO15A MYO16 MYOM2 NAXD NDUFA10 NDUFS8 NEK11 NEK7 NEU4 NFATC1 NOC3L NQO2 NTM NTMT1 NUBPL NUDT1 NXN OCIAD2 OPCML OR12D2 OR1B1 OR51B5 OR51Q1 OR5V1 OSBPL5 OXA1L PACRG PAX7 PCBD2 PCSK6 PDCD6 PDE11A PDE2A PFKP PGAP6 PHGDH PIAS4 PIGQ PIK3R4 PKP3 PLA2G15 PLCG2 PLEKHA4 PLEKHB2 PLEKHG4B PLXNA4 PM20D1 PMM2 PNLIPRP2 PNMA8A POLQ POLR3C PPP2R5A PRDM16 PRDM7 PRKAG2 PRKAR1B PRKCH PRKCZ PRKN PRND PRSS22 PRSS50 PSCA PSMB9 PSMC3 PSMD5 PTBP1 PTCHD3 PTGER3 PTP4A3 PTPRN2 PTS PYROXD2 QTGAL RAB10 RAB37 RADIL RAP1GAP2 RASA3 RASSF9 RBAK RBM12 RBMXL1 RFXAP RGPD2 RIMBP2 RIMS4 RNF115 RNF8 RNPEP RPF2 RPH3AL RPS6KA2 RPS9 RPSA RSRC2 RTN4RL1 S100A13 S100A14 SCCPDH SCN8A SDK1 SEC23B SELENOK SEPSECS SERPINB6 SETDB1 SGPP2 SGSH SGTA SH3BGR SHARPIN SHD SIGIRR SLC17A3 SLC25A24 SLC34A1 SLC39A8 SLC44A5 SLC66A1 SLC6A18 SLC6A19 SLC7A6 SLC9A3 SLC9D1 SLCO3A1 SMOC2 SMYD3 SNRPN SNTG2 SNURF SNX24 SNX29 SNX8 SORBS2 SORCS2 SPATC1L SPINK9 SPMIP3 SRP19 SRPRB SSNA1 SULT1C2 SVIL SYDE2 SYNJ2 TARS1 TBC1D9 TBCD TCIRG1 TEKT5 TENT4A TF THBD THOP1 TIMP2 TM9SF2 TMED2 TMEM132D TMEM186 TNFSF9 TNS3 TOP1MT TPST1 TPTE TPTE2 TRAPPC12 TRAPPC9 TRIM6 TRIM6-TRIM34 TRIM65 TTYH3 UBAP1 UHRF1 UQCC1 USP16 UST VAV2 VIPR2 VIT WDR27 YJU2B ZAN ZDHHC20 ZFAND3 ZFP41 ZFP90 ZFPM1 ZFYVE19 ZFYVE26 ZNF124 ZNF138 ZNF160 ZNF28 ZNF354A ZNF385D ZNF44 ZNF468 ZNF492 ZNF540 ZNF568 ZNF580 ZNF581 ZNF681 ZNF696 ZNF701 ZNF714 ZNF772 ZNF793 ZNF83 ZNF98 ZSCAN1
Column: 13059_2019_1708_MOESM1_ESM.xls-S16-gene_id
Caption: We performed deep WGBS on all 30 samples, generating ~ **1**  Supplementary Tables S1, S3-S19. (XLS 26942 kb)

Genes (421): ABCC8 ACAP3 ACBD5 ACKR3 ACKR5 ADAMTS2 ADAP1 ADARB2 ADGRA2 ADGRD1 ADPRHL1 AEBP1 AGAP1 AHRR AIRIM AKAP10 AKAP7 ALDH7A1 ALG8 ALKBH3 ALKBH4 ANAPC2 AP3B2 AP3D1 ARHGAP33 ARHGEF10 ARHGEF18 ARL14EP ARMH4 ARRB2 ARRDC5 ASAP2 ASGR2 ASRGL1 ATG4B ATG5 ATP5IF1 AURKC BCO2 BPHL C9orf50 CACNA1C CALCB CARD11 CARS2 CASR CBFA2T3 CCDC144A CCDC3 CCDC74B CCHCR1 CCNJL CCNP CD177 CD300LF CD81 CDA CDCA8 CDH23 CDH3 CDK13 CDK18 CELA2B CELF2 CERS3 CFAP206 CGB1 CHORDC1 CHRNA2 CIITA CLEC3A CLPP CNDP2 COG1 COL23A1 COL4A2 COTL1 COX19 CPNE1 CROCC CSF1R CSMD1 CTRC CYP27A1 CYP2A7 CYP2E1 CYP4F11 CYP4V2 CYREN D2HGDH DAPL1 DDX39B DHRS3 DIP2C DLGAP2 DNAAF5 DNAAF8 DNAH17 DNAJC17 DNHD1 DRC2 DUSP22 DYNC2I1 EFCAB13 EHMT1 EIF3B ELAC2 ELOA2 ENPP6 ENPP7 EPS8L3 ERICH1 ERV3-1 FBLN2 FBLN7 FEZ2 FKBP11 FOXP4 GAA GABRB3 GAS7 GCH1 GDF15 GDPGP1 GFPT2 GIGYF1 GJA3 GLI4 GORASP2 GPC6 GPN3 GPR78 GRID1 GRIN1 GSTM3 GSTM5 GSTO2 H2BC9 H6PD HAUS6 HBE1 HBG2 HCN2 HINFP HLA-A HLA-B HLA-C HLA-DPA1 HLA-DPB1 HLA-G HNRNPH1 HOOK2 HSD17B14 HTRA3 ICE2 IFNLR1 INPP5A ITPR3 JAK3 JAZF1 JPH3 JRK KATNAL2 KCNJ11 KCNK15 KIAA0319 KIF24 KNDC1 KNTC1 KYAT3 LAIR1 LAMA2 LANCL2 LCLAT1 LDHC LEO1 LHX3 LHX8 LILRA6 LMO7 LRRC25 LRRC27 LRWD1 MAB21L4 MAD1L1 MAF1 MAFA MAPK10 MAPK6 MCCD1 MEIG1 MESP1 MLLT1 MMD2 MMP17 MORF4L1 MPL MRI1 MRNIP MSLN MTHFD1L MTPN MTUS2 MUC21 MUC4 MYADM MYBPC2 MYL5 MYO15A MYO16 MYOM2 NAXD NDUFA10 NDUFS8 NEK11 NEK7 NEU4 NFATC1 NOC3L NQO2 NTM NTMT1 NUBPL NUDT1 NXN OCIAD2 OPCML OR12D2 OR1B1 OR51B5 OR51Q1 OR5V1 OSBPL5 OXA1L PACRG PAX7 PCBD2 PCSK6 PDCD6 PDE11A PDE2A PFKP PGAP6 PHGDH PIAS4 PIGQ PIK3R4 PKP3 PLA2G15 PLCG2 PLEKHA4 PLEKHB2 PLEKHG4B PLXNA4 PM20D1 PMM2 PNLIPRP2 PNMA8A POLQ POLR3C PPP2R5A PRDM16 PRDM7 PRKAG2 PRKAR1B PRKCH PRKCZ PRKN PRND PRSS22 PRSS50 PSCA PSMB9 PSMC3 PSMD5 PTBP1 PTCHD3 PTGER3 PTP4A3 PTPRN2 PTS PYROXD2 QTGAL RAB10 RAB37 RADIL RAP1GAP2 RASA3 RASSF9 RBAK RBM12 RBMXL1 RFXAP RGPD2 RIMBP2 RIMS4 RNF115 RNF8 RNPEP RPF2 RPH3AL RPS6KA2 RPS9 RPSA RSRC2 RTN4RL1 S100A13 S100A14 SCCPDH SCN8A SDK1 SEC23B SEPSECS SERPINB6 SETDB1 SGPP2 SGSH SGTA SH3BGR SHARPIN SHD SIGIRR SLC17A3 SLC25A24 SLC34A1 SLC39A8 SLC44A5 SLC66A1 SLC6A18 SLC6A19 SLC7A6 SLC9A3 SLC9D1 SLCO3A1 SMOC2 SMYD3 SNRPN SNTG2 SNURF SNX24 SNX29 SNX8 SORBS2 SORCS2 SPATC1L SPINK9 SPMIP3 SRP19 SRPRB SSNA1 SULT1C2 SVIL SYDE2 SYNJ2 TARS1 TBC1D9 TBCD TCIRG1 TEKT5 TENT4A TF THBD THOP1 TIMP2 TM9SF2 TMED2 TMEM132D TMEM186 TNFSF9 TNS3 TOP1MT TPST1 TPTE TPTE2 TRAPPC12 TRAPPC9 TRIM6 TRIM6-TRIM34 TRIM65 TTYH3 UBAP1 UHRF1 UQCC1 USP16 UST VAV2 VIPR2 VIT WDR27 YJU2B ZAN ZDHHC20 ZFAND3 ZFP41 ZFP90 ZFPM1 ZFYVE19 ZFYVE26 ZNF117 ZNF124 ZNF138 ZNF160 ZNF28 ZNF354A ZNF385D ZNF44 ZNF468 ZNF492 ZNF540 ZNF568 ZNF580 ZNF581 ZNF681 ZNF696 ZNF701 ZNF714 ZNF772 ZNF793 ZNF83 ZNF98 ZSCAN1
Column: 13059_2019_1708_MOESM1_ESM.xls-S16-gene_name
Caption: We performed deep WGBS on all 30 samples, generating ~ **1**  Supplementary Tables S1, S3-S19. (XLS 26942 kb)

Paper: PMC6545702
